Paper: PMC11993224
Source: Rummagene, which extracts columns of genes from supplementary tables. Genes are given as human symbols even where the study used another organism, and not in the table's order.

Column: mmc3.xlsx-Table_S2-Gene
Genes (88): MSANTD2 TICRR COL2A1 PIP5K1C DDHD2 IL10RA DMXL1 PLA2G6 MADCAM1 ZER1 DNAH6 MAP4K5 GTF3C1 SRRM2 OR2L5 SRBD1 KLHL6 WDR87 MIA3 CHRNB3 TUT7 SLC8B1 FBXO40 ZNF407 BAIAP2L1 NEDD4 KEL OR2AK2 H3-3B MEF2C MAST2 OBSCN SACK1H PIEZO2 ZSWIM8 ZNF436 MYH4 PCDHGA1 PSMD4 GALNT18 TENM2 WRNIP1 NEFM LTBP4 ASPRV1 ADAMTS10 LUC7L3 ZNF85 CES2 OGFR PCCA AGAP2 TPR PLCE1 EDAR NRBF2 WDR82 COL7A1 NSMCE3 CFH TLL2 TEX13B BTNL2 NEBL CHRM4 MAST3 ZFHX3 MPL PITRM1 PODXL2 SLC23A1 F12 ADRB3 ZAN SMPD3 TCN2 MYO7A WDR41 SLC6A8 INPP5A INPP5J CLEC1B CCDC102A CBL SLC30A6 SASH1 CENPE DNAH2

Column: mmc4.xlsx-Table_S3-Gene
Genes (6): INPP5A GCN1 TPR ZSWIM8 RBM10 MAST3
